Paper: PMC5952343
Source: Rummagene, which extracts columns of genes from supplementary tables. Genes are given as human symbols even where the study used another organism, and not in the table's order.

Column: mmc1.xlsx-supp_Table_3-Unnamed_5
Caption: Supplementary table 1-8
Genes (817): A4GALT, ABCB5, ABCC1, ABCC2, ABCC3, ABCC9, ABLIM2, ABRACL, ACAD10, ACADL, ACADVL, ACKR1, ACOT1, ACOT9, ACP2, ACTA2, ACTG1, ACVR1C, ADAMTS15, ADAMTS3, ADAMTSL2, ADD3, ADGRL2, ADHFE1, ADIPOQ, AEN, AGL, AGTR1, AHCY, AK1, AKAP11, AKR1C2, AKR1C3, ALCAM, ALDH16A1, ALDH1A3, ALDOC, ALPL, ANAPC11, ANGPT2, ANKDD1A, ANKHD1-EIF4EBP3, ANKRD13D, ANKRD26, ANO6, ANTXR2, AP3S2, AP5Z1, APBB2, APLN, APOL1, APPBP2, AQP9, AR, ARF6, ARHGAP27, ARHGAP4, ARHGDIB, ARHGEF6, ARPC1B, ARPC5, ARRB2, ARRDC1, ARRDC4, ASAH1, ASIP, ASPA, ASPN, ASRGL1, ATE1, ATG101, ATP11B, ATP1A1, ATP5MC1, ATP6AP1, ATP6V0B, ATP6V1F, ATP8B4, AZI2, BACE2, BAMBI, BANK1, BAX, BCAM, BCAR1, BCL2L1, BCL3, BDKRB2, BGN, BLOC1S2, BLTP1, BOLA2B, BRWD1, BTBD8, BUD23, C12orf75, C14orf39, C1QTNF5, C1orf122, C2, C2CD4B, C6orf58, CADM1, CALCRL, CALHM5, CAPN7, CARD19, CARF, CASP8AP2, CAST, CBX8, CCDC124, CCDC146, CCDC167, CCL13, CCL2, CCL8, CCN2, CCN5, CCND3, CCNG1, CCNG2, CCR1, CD14, CD248, CD302, CD93, CDC20, CDH20, CDHR3, CDIP1, CEP290, CEP57, CES1, CFL1, CGREF1, CHID1, CHL1, CHST11, CHST15, CHST2, CISD3, CLCF1, CLDN11, CLDN5, CLEC11A, CLEC3B, CLPTM1L, CLTB, CLU, CNBD2, CNKSR3, CNOT4, CNPY3, COG5, COL14A1, COL18A1, COL21A1, COLGALT1, COMP, COPS2, COPS9, CORO7, COX7A1, CPE, CPNE3, CPT1A, CPXM2, CPZ, CRIP2, CRLF1, CRY1, CSF2RB, CSK, CSMD1, CSRP1, CST3, CSTA, CSTB, CTHRC1, CTSA, CTSD, CTSZ, CWF19L2, CYB561, CYBA, CYBRD1, CYP11A1, CYP7B1, CYTH1, DACT1, DAPK3, DBNDD2, DBT, DCTPP1, DDHD2, DDX39A, DENND5B, DIAPH1, DIAPH2, DKK3, DLG4, DLGAP4, DMRTA1, DNAH2, DNAJB5, DNASE2, DNPH1, DRAP1, DTX4, DUSP23, DYNC2H1, DYSF, DZIP3, E2F1, ECM2, EFHD2, EGFL6, ELF4, ELOB, ELOVL7, EMP3, ENG, ENO1, EPHA2, ERF, ESR1, EVA1B, EZR, F2R, FABP3, FADD, FAM110D, FAM120C, FAM13A, FAM171A1, FAM174C, FAM43A, FAM47E, FAP, FBXL17, FBXL6, FCGR3B, FCGRT, FCHO1, FERMT2, FERMT3, FGF1, FGF10, FGF2, FGR, FHL2, FHL3, FKBP10, FLNC, FMNL1, FN1, FOXC1, FOXN2, FOXP2, FRMD8, FRZB, FSD2, FXYD5, GAB1, GALNT13, GAPDH, GAS2L1, GAS2L2, GAS6, GATAD1, GATAD2A, GBA1, GHDC, GHR, GLB1, GLIPR2, GMFG, GMIP, GNAZ, GOLGA8B, GPC1, GPC6, GPHN, GPLD1, GPSM3, GPX1, GRIP1, GRK5, GSTO1, GUK1, H1-2, H2AZ1, H4C8, HACD2, HAGH, HAPLN3, HBA1, HBA2, HBB, HCLS1, HELZ, HES6, HFM1, HHEX, HIC1, HK3, HLA-A, HMCN2, HMGCLL1, HMOX1, HOMER3, HOXD9, HPCAL1, HPD, HRAS, HSD17B1, HTATIP2, HTRA1, ICE2, IDO1, IER5L, IFI27, IFI27L2, IFI6, IFITM1, IFITM2, IGF1, IGF2, IGFBP2, IGFBP3, IGFN1, IGSF10, IKBKG, IL18, IL18BP, IL1RN, IL32, IL4R, ILRUN, INMT, INTU, IRAK1, IREB2, IRS2, ITGA3, ITGA5, ITGAE, ITGB4, ITIH4, ITPA, ITSN1, JAK3, JHY, KANSL1L, KCNN4, KCNQ3, KCTD17, KIAA0408, KIF21A, KIF2A, KLF16, KLHL24, KPNA2, KPNA5, KRIT1, KRT10, KRT16, KRT18, KRT79, LAMA5, LCAT, LEP, LFNG, LGALS1, LGALS9, LIMD2, LIX1L, LMNB1, LONP1, LPAR2, LPCAT4, LPL, LRRC32, LSM10, LSP1, LUZP2, LVRN, LY6E, MACROD2, MAFK, MAN2B1, MAOB, MAP1B, MAP2K3, MBD3, MCOLN3, MECR, MEGF6, MEIS1, MEIS2, MEOX1, METRNL, METTL1, MFSD12, MGAT1, MGAT4B, MGP, MICAL1, MICAL2, MICALL2, MICOS10, MICOS10-NBL1, MICOS13, MIEN1, MIF, MKI67, MLLT10, MMP23B, MON2, MPPED2, MPZL2, MPZL3, MRPL14, MSC, MSH3, MSTN, MSX1, MTFP1, MTMR10, MVP, MYCBP2, MYD88, MYDGF, MYH10, MYH11, MYL12A, MYL6B, MYL9, MYNN, MYO1E, MYOM1, NAB2, NAT14, NBAS, NBN, NBPF10, NCAPH2, NCEH1, NCOR2, NCS1, NDUFA11, NDUFA13, NDUFAF8, NDUFB2, NDUFS6, NECTIN2, NFKBIE, NGFR, NIBAN2, NINJ1, NLK, NME1, NME1-NME2, NOX4, NPDC1, NPHP3, NPM3, NR1D2, NR3C1, NR3C2, NRARP, NRIP1, NRM, NRROS, NRXN2, NTRK2, NUAK2, NWD2, ORAI2, OSCAR, OSGIN1, P2RX6, PABPC5, PAQR6, PAXX, PBRM1, PCBP3, PCDH18, PCM1, PCMTD1, PDE3A, PDF, PDGFA, PDGFB, PDK4, PDLIM1, PDLIM2, PDLIM4, PDLIM7, PEMT, PFKP, PFN1, PGAM1, PGAP6, PGF, PGGHG, PGM2L1, PGP, PHF3, PHIP, PHLDA1, PHPT1, PIK3CA, PILRA, PIM3, PITPNM1, PKM, PKN2, PLA1A, PLAU, PLEKHA4, PLEKHO1, PLIN1, PLIN2, PLN, PLOD3, PLPP3, PMVK, PNISR, PNKD, PNMT, PNPLA6, POC1A, POLI, PPARG, PPFIA3, PPP1R13L, PPP1R14B, PPP1R9B, PPP2R3A, PPP3R1, PPP4C, PRADC1, PREB, PRG4, PRKAR2B, PROB1, PRSS23, PRXL2B, PSMA5, PSMB10, PTEN, PTGDR, PTPA, PTPN13, PTPN3, PTPN4, PTPRQ, PUM2, PUS1, PYCARD, QSOX1, R3HDM4, RAB20, RAB32, RAB3GAP2, RAB4B, RAB5IF, RABAC1, RAD50, RALGAPA1, RANGAP1, RARA, RBL2, RBX1, RCN3, RCOR3, RDX, REC8, RELB, RENBP, RFC1, RGS19, RGS22, RHOC, RHOG, RHOT1, RHPN1, RIC1, RIN1, RMDN3, RNASE4, RNF144A, RNF150, RNF214, RNPC3, ROMO1, RPP25, RPRD2, RPS19, RPS21, RPS29, RPS6KA4, RRAS2, RRM2, RUBCNL, RUFY2, S100A16, S100A8, S1PR4, SAMD11, SARDH, SBF2, SBSN, SC5D, SCAI, SCARF2, SCO2, SCPEP1, SDC2, SDC4, SDF2L1, SDF4, SDSL, SEC24B, SEC61G, SECISBP2L, SECTM1, SEMA3A, SEMA6B, SERF2, SERPINE1, SERPINE2, SFRP4, SFXN3, SH2B3, SH3BGRL3, SHB, SHKBP1, SHOX2, SHPRH, SIGLEC5, SIK2, SLC11A1, SLC12A9, SLC15A3, SLC16A7, SLC20A1, SLC22A12, SLC25A19, SLC2A6, SLC2A8, SLC30A1, SLC39A13, SLC43A2, SLC52A2, SLC61A1, SLC7A1, SLC7A4, SMARCA1, SMC3, SMOC2, SNAPC2, SNCA, SNRPB, SNRPE, SNX13, SORBS1, SORBS3, SOX7, SPG11, SPHK1, SPNS2, SPOCD1, SPP1, SQSTM1, SRBD1, SRGN, SRXN1, SSBP4, SSPN, SSR4, ST13, STAB1, STAG2, STAU2, STING1, STK10, STOX1, STX4, SUSD2, SYNJ2, SYNPO, SYTL2, TAF13, TAGLN2, TARBP2, TCAIM, TES, TFDP2, TFPI2, TGFB1, THBS1, THOC6, THRB, THUMPD1, TIAM1, TIGAR, TIMM17A, TIMM8B, TIMP1, TK1, TLE2, TM6SF1, TMED9, TMEM100, TMEM106B, TMEM131L, TMEM132A, TMEM144, TMEM160, TMEM176A, TMEM176B, TMEM208, TMEM255B, TMEM70, TMEM86B, TMLHE, TMSB4X, TNC, TNFRSF10A, TNFRSF11B, TNFRSF12A, TNFRSF1B, TNFRSF4, TNFSF12-TNFSF13, TNIP2, TNKS, TOP2A, TOR1AIP1, TOR4A, TP53I3, TPBG, TPM2, TPM4, TRAPPC5, TRIB3, TRIM16, TRIM47, TRIP11, TRIP6, TRPV2, TSGA10, TSPAN17, TSPAN8, TSPO, TTC14, TTC17, TTLL7, TTN, TTPA, TTYH3, TUBA1C, TXNDC16, TXNRD1, TXNRD2, TYMP, U2SURP, UBALD1, UBE2QL1, UBE3A, UBL5, UBXN11, UCHL1, UCK2, UFL1, UGDH, UMAD1, UNC5C, UPP1, UQCRQ, USF3, USO1, VAMP8, VASN, VASP, VCAM1, VIRMA, VWA1, WDR1, WDR45, WIPI1, WNT2B, YJEFN3, ZC3H14, ZC3H6, ZDBF2, ZFAND5, ZFHX4, ZFYVE28, ZMAT1, ZMYM4, ZNF148, ZNF280D, ZNF292, ZNF391, ZNF428, ZNF510, ZNF518A, ZNF532, ZNF658, ZNF668, ZNF704, ZRANB2, ZWINT, ZYX

Column: mmc1.xlsx-Supp_Table_4-Unnamed_8
Caption: Supplementary table 1-8
Genes (635): AARS1, AASS, ABCA3, ABCC1, ABCC3, ABCC9, ABCF2, ACADVL, ACSS3, ACTA1, ACTN1, ACVR1, ACVR1C, ACVR2A, ADAM12, ADAMTS15, ADAMTS2, ADCY7, ADH1B, ADHFE1, ADPRH, ADPRS, ADRB2, AFAP1, AGBL3, AGO3, AGPAT3, AHCY, AKAP11, AKAP7, AKAP9, ALDH1A1, ALDH1L2, ALDH6A1, ALG12, ALPK3, AMPD3, ANGPTL4, ANKAR, ANKMY2, ANKRA2, ANKRD1, ANKRD29, ANKRD31, ANO6, ANP32B, AOC2, APLF, APOB, ARHGAP24, ARHGAP26, ARHGEF26, ARHGEF6, ARID4A, ATL2, ATMIN, AUH, AVPI1, B4GALT1, BAG4, BBOX1, BCL2L1, BEST1, BMP1, BMPER, BMPR2, BRAF, BRWD3, BTBD8, BTF3, BTNL9, BYSL, C19orf12, C1QTNF7, CAD, CADM2, CALCRL, CAMKK1, CARF, CCDC146, CCDC158, CCDC167, CCDC174, CCDC59, CCDC66, CCDC80, CCND2, CCND3, CCNG1, CCNG2, CCNI, CD248, CD2BP2, CDC42BPA, CDC42EP4, CDKL5, CDKN1B, CDR2L, CENPC, CEP112, CEP120, CEP170B, CEP57, CEP70, CETN3, CFAP68, CFAP69, CGREF1, CHST3, CIDEA, CILK1, CIRSR, CITED2, CLCN7, CLDND1, CLIP4, CLN8, CLNS1A, CLSTN2, CLSTN3, CMKLR1, CMSS1, CMTM3, CNKSR2, CNOT4, CNP, COL4A1, COL4A2, COL5A1, COL5A2, COL5A3, COL6A1, COL6A2, COL8A1, COLGALT1, COMT, COQ8A, CPSF6, CRLS1, CRYBG3, CRYZL1, CSF1, CSNK2A2, CST3, CTH, CTPS1, CUEDC1, CWF19L2, CYB561, CYP4X1, DAPK2, DAPK3, DARS1, DBI, DCAF5, DCUN1D3, DDIT4, DEFB132, DEPP1, DGLUCY, DIAPH2, DLAT, DLGAP4, DMD, DNAI4, DNAJC19, DRD1, DSG2, DYNC2H1, EAPP, EDNRA, EFCAB14, EHD4, EIF1, EIF2S3, EIF3E, EIF3H, EIF4B, EIF4E3, EIF4EBP2, EIF4G1, ELOVL1, EMC2, EMC3, EMSY, EPB41L4A, EPB41L4B, EPC2, ERBB2, ESR2, ETFA, EYA1, FADD, FAM13A, FAM161A, FAM184A, FAM185A, FAM204A, FAM228B, FAM241A, FBXL17, FBXL7, FBXO27, FBXO32, FBXO48, FCGR2A, FFAR4, FGD4, FGF2, FICD, FITM2, FLNA, FLNC, FMNL1, FMO2, FOXJ3, FOXP2, FOXRED1, FRS2, FSTL1, FSTL3, FXR1, FZD4, GAB1, GABARAPL1, GABRA2, GALNT16, GALNT2, GATAD1, GATAD2A, GCLC, GHR, GJC3, GKAP1, GLB1, GLCCI1, GNAI1, GNG2, GOLGB1, GPATCH1, GPBAR1, GPC1, GPD1L, GPR146, GPR160, GRPEL1, GSDMB, GTF3C3, GTPBP10, GUCY1A1, GUCY1B1, GULP1, HADH, HBP1, HDGF, HELZ, HIPK3, HIVEP2, HMGN5, HMGXB4, HYCC2, HYOU1, ID4, IGBP1, IGSF21, IL17RE, IL20RB, INSIG1, IRAK1, IRF8, IRS2, ISCU, ITPRID2, KANSL1L, KBTBD3, KCNB1, KCNJ8, KCNQ3, KCTD6, KDM6A, KDR, KIAA1958, KIF2A, KIRREL1, KIZ, KLF8, KLHDC1, KLHL24, KLHL42, KLRD1, KMT2A, KMT2E, KPNA5, KPNA6, KRT79, L3MBTL3, LAMB3, LAMC2, LARS2, LBP, LCA5, LGALS3BP, LILRB5, LIMD1, LIN7A, LONP1, LOXL2, LOXL4, LPAR6, LPP, LRRC25, LRRC59, LRRK1, LSMEM1, LVRN, LYPLAL1, MAOB, MAP3K5, MBTD1, MCOLN3, MEDAG, MEGF9, MEOX2, MERTK, METTL5, MICU3, MIEF1, MIPOL1, MMP7, MOCOS, MOCS1, MOXD1, MREG, MTA3, MTIF3, MXI1, MXRA5, MYH10, MYL9, MYOM1, N4BP2L2, NAA40, NAALAD2, NACA, NADK, NANOS1, NAP1L1, NDNF, NDUFAF6, NECAB1, NEDD4L, NEIL2, NEK6, NFAT5, NFIA, NIPSNAP2, NIPSNAP3A, NIPSNAP3B, NLE1, NLGN1, NLN, NMRK1, NOA1, NOL6, NOMO1, NOMO2, NOMO3, NOP2, NOTCH3, NR3C1, NR3C2, NRIP1, NRK, NSA2, NSD3, NSMF, NT5DC1, NUDT6, OCA2, OR51E1, ORC2, ORC4, OSGIN1, P2RX6, P3H2, P4HA2, P4HB, PAFAH1B2, PAG1, PAIP2, PALLD, PAN3, PANX1, PAWR, PCBP2, PCCA, PCDH18, PCDHB12, PCLO, PCM1, PCMTD1, PCSK7, PDE3A, PDIA4, PDLIM1, PECR, PEX26, PFAS, PFKFB3, PGAM1, PGR, PHC3, PHF3, PHIP, PHKA2, PHLDB2, PHLPP1, PIK3C2A, PIK3CB, PKM, PKN2, PLA2R1, PLEKHO2, PLOD1, PLOD3, PLSCR4, PLXNA1, PLXNA3, PNISR, POGZ, POLG, POLI, POLR1A, POLR2M, POLR3GL, POR, PPIL4, PPM1A, PPP3R1, PPRC1, PPWD1, PRDX6, PREB, PRKAR2B, PSAP, PSAT1, PSIP1, PSMG2, PTGER3, PTPN3, PTPN4, PTPRJ, PTPRQ, PTRH2, PYGO1, QSOX1, RAB4A, RANBP9, RASSF4, RB1CC1, RBL2, RBM41, RBM48, RBMS3, RBMX, RCC1, RCN3, RCOR3, RDH10, RFC1, RFFL, RGS22, RHOT1, RIC8A, RLF, RMND5A, RNF217, RNF38, ROR1, RPL35A, RPL7, RPRD2, RPS15A, RRBP1, RRP12, RSL1D1, RTRAF, RTTN, RUSC2, RWDD2A, S100A3, S100A4, SAMD4A, SARAF, SATB1, SAV1, SCAI, SCN11A, SCN8A, SEC24B, SECISBP2L, SELENOK, SEMA3G, SEMA6A, SEMA6D, SENP2, SERINC2, SERPINE1, SERPINH1, SETD1A, SFRP1, SH3BGRL2, SH3D19, SH3PXD2B, SHPRH, SIGLEC1, SIK2, SIM1, SIN3A, SIRT1, SLC19A3, SLC22A23, SLC25A20, SLC27A4, SLC2A5, SLC30A1, SLC36A1, SLC38A10, SLC39A7, SLC3A2, SLC4A4, SLCO2B1, SLK, SLU7, SMAD5, SMAD9, SMARCA1, SMARCA4, SMARCC2, SMARCE1, SMG9, SNRK, SPATA7, SPX, SRPRB, SSBP2, ST13, ST3GAL4, ST7, STAG2, STK3, STOX1, STX10, SWT1, SYDE2, SYNE2, TAF9B, TBP, TCAIM, TENM3, TFCP2L1, TFDP2, THBS4, TJP1, TLE3, TM7SF2, TMA7, TMC7, TMED9, TMEM106B, TNFRSF12A, TNFSF10, TNRC6C, TOMM20, TOMM40L, TPR, TPT1, TRDN, TRIM24, TRIM3, TRIM33, TRIM35, TRMT1L, TSPYL2, TTC21B, TTLL7, TUBB2A, TUBB2B, TXLNA, TXNDC16, U2SURP, UACA, UBE2R2, UBN2, UBXN7, UMPS, UNG, UQCC2, USF3, USP25, USP30, UTRN, UVRAG, VIRMA, VOPP1, WASL, WDPCP, WDR19, WDR48, XPA, XXYLT1, XYLB, XYLT1, YARS1, YTHDC1, ZBTB4, ZC3H6, ZCCHC7, ZEB1, ZFAND1, ZFHX4, ZMAT1, ZMYM2, ZMYM5, ZNF277, ZNF292, ZNF510, ZNF527, ZNF559, ZNF571, ZNF624, ZNF644, ZNF791, ZNF879, ZNF91

Column: mmc1.xlsx-Supp_table_5-Unnamed_1
Caption: Supplementary table 1-8
Genes (648): ABCC1, ABCC2, ABCC3, ABCC4, ACP5, ACRBP, ACTA2, ACTB, ACTR3, ADA2, ADAM12, ADAM23, ADAM28, ADAM9, ADAMTS15, ADAMTS3, ADAMTSL2, ADAP1, ADAP2, ADGRG6, ADPRH, AFG1L, AIF1, AKR1B15, ALCAM, ALDH1A3, ALPL, AMPD3, ANGPT1, ANGPT2, ANKDD1A, ANXA1, ANXA5, AOAH, APLN, APOBEC3C, APOBR, ARF6, ARHGAP11A, ARHGAP22, ARHGAP30, ARHGAP4, ARL11, ARL4A, ARPC1B, ARRB2, ARSB, ASAH1, ASPN, ASRGL1, ATP1B1, ATP2B1, B3GNT2, B3GNT7, BACE2, BAG3, BAK1, BAMBI, BCAT1, BGN, BICC1, BIRC3, BLNK, BMP2K, BMX, BPNT2, BRSK1, BST1, BTK, C1GALT1C1, C1QA, C1QB, C1QC, C1S, C1orf162, C2, C3AR1, C5AR2, CA12, CALD1, CALHM5, CALU, CAMK4, CARD9, CASS4, CCDC102B, CCDC80, CCL13, CCL18, CCN2, CCN5, CCNA2, CCND1, CCND2, CCNYL1, CCPG1, CCR5, CD14, CD163, CD163L1, CD180, CD1C, CD200R1, CD209, CD248, CD28, CD300A, CD33, CD4, CD52, CD53, CD59, CD68, CD72, CD84, CD86, CDC50A, CDH11, CDK6, CDKN2B, CENPF, CES1, CFB, CGREF1, CHI3L1, CHST11, CHST15, CHSY3, CLEC10A, CLEC12A, CLEC3B, CLU, CMA1, CNPY3, COL3A1, COL5A2, COL9A2, CORO1C, CORO2A, COTL1, CPA3, CPPED1, CPVL, CR1, CSF1R, CTSB, CTSC, CTSD, CTSH, CTSS, CTSZ, CXCL16, CXCL9, CYB561, CYBA, CYBB, CYP7B1, CYTH4, DAB2, DACT1, DBX2, DDX60L, DEF6, DENND1C, DEPTOR, DHRS9, DIAPH1, DIO2, DKK3, DLG4, DNAJB4, DNAJC10, DOCK10, DOCK2, DOK2, DOK3, DOK5, DOK6, DPEP2, DPYSL2, DYNC1I1, EBI3, ECT2, EEIG2, EFEMP1, EGFL6, ELOVL7, ENC1, ENTPD1, EPDR1, ERP27, ETV5, ETV6, EVI2A, F13A1, F2R, FAABTP, FAM177A1, FAM20A, FAM3C, FAM43A, FAR2, FCER1A, FCER1G, FCER2, FCGBP, FCGR2A, FCMR, FERMT3, FEZ1, FGD2, FGF1, FGF7, FGR, FHL2, FHL3, FLNC, FMN1, FMNL1, FOLR2, FOXP1, FPR3, FRMD4B, FXYD5, GALNT1, GALNT6, GAS2L2, GAS2L3, GASK1B, GCLM, GCNT1, GCNT2, GGTA1, GLB1, GLI1, GLIPR1, GLIPR2, GM2A, GMFB, GNA15, GNG2, GPC1, GPLD1, GPR137B, GPR162, GPR176, GPR183, GPRIN3, GRAMD1B, GRAMD1C, GRIN2B, H4C8, HACD4, HAVCR2, HCLS1, HCST, HDGFL3, HEATR3, HEXB, HGF, HK3, HLA-DMA, HLA-DMB, HLA-DOA, HLA-DQB2, HLA-DRA, HPD, HPGDS, HPRT1, HPSE, HRH1, HRH2, HSD11B1, HSPA13, HSPA5, HSPB8, HSPH1, HTR2B, ID2, IFI30, IFIT2, IFITM10, IGFN1, IGSF6, IKBIP, IKBKE, IL10RA, IL12RB2, IL18, IL1RN, IL33, INMT, IQGAP2, IRAK1, ITGA4, ITGAM, ITGAV, ITGAX, ITGB2, ITGB5, IVNS1ABP, JAKMIP3, JPH2, KCNAB2, KCNAB3, KCNJ5, KCNN4, KCNQ3, KCTD10, KCTD12, KIAA0930, KIF21B, KIF5B, KLHL13, KPNA2, KYNU, LACTB, LASP1NB, LBH, LBP, LCP1, LCP2, LEP, LGALS9, LGI2, LGMN, LHCGR, LHFPL2, LILRA6, LILRB1, LILRB4, LILRB5, LIPA, LMO7, LOX, LOXL4, LPXN, LRATD1, LRRC1, LRRC25, LTBP2, LUM, LY75, LY96, LYVE1, LYZ, LZTS1, MAGT1, MAMDC2, MAN1A1, MAP1B, MAPRE1, MARCHF1, MATK, MBP, MCTP1, MCU, MCUB, METRNL, METTL8, MFAP5, MFSD1, MID1, MKI67, MMP9, MPEG1, MPP1, MPZ, MS4A14, MS4A4A, MS4A4E, MS4A6A, MS4A7, MSANTD3, MSC, MSL3, MSR1, MSTO1, MVP, MXRA5, MYD88, MYO1E, MYO5A, NABP1, NANOS1, NCEH1, NCF2, NCF4, NCKAP1L, NCKAP5, NCS1, NEXN, NFE2L3, NFKBIE, NGFR, NLK, NLN, NMT2, NOX4, NPC2, NPL, NPR3, NRAS, NRP2, NUP210, OAS1, OGFRL1, OSBPL3, OSGIN1, OTULINL, P2RX1, P2RX6, P2RX7, P2RY14, P4HA1, PACC1, PALLD, PARP15, PARVG, PBDC1, PCBP3, PDE4B, PDE7B, PDIA3, PDIA4, PDIA6, PDLIM1, PEA15, PENK, PGF, PIGK, PIGW, PIK3AP1, PIK3CG, PIK3R5, PIK3R6, PILRA, PKD2, PKM, PLA2G7, PLAC9, PLB1, PLBD2, PLCB2, PLEK, PLEKHA1, PLEKHA4, PLEKHO1, PLEKHO2, PLS3, PRG4, PRKCB, PROS1, PRRG1, PRRX2, PRSS23, PRSS36, PSAP, PSD4, PTAFR, PTGIR, PTGS1, PTPN6, PTPN7, PTPRE, PTPRJ, PTPRO, PXDC1, PYCR1, RAB3C, RABIF, RAC2, RAI14, RANBP3L, RAP2A, RAP2B, RASGRP4, RASSF2, RASSF9, RBBP9, RBM47, RCN1, RELL1, RERG, RGL1, RGS1, RGS10, RHOXF1, RNASE6, RNASET2, RNF182, RPN2, RPP25, RPS6KA1, RPS6KA3, RRM2, RRM2B, RUNX2, RYR1, S100A11, S100A4, SAMD4A, SAMD5, SAMD9, SAMHD1, SAMSN1, SASH3, SCIMP, SCN1B, SEL1L3, SELP, SEMA3C, SEMA5A, SERINC2, SERPINB8, SERPINB9, SERPINE2, SFMBT2, SFRP2, SH2D4A, SH3BGRL3, SH3BP1, SHTN1, SIGLEC1, SIGLEC9, SINHCAF, SIRPB2, SLA, SLAMF7, SLAMF8, SLC15A3, SLC16A6, SLC22A12, SLC26A2, SLC29A3, SLC2A5, SLC30A1, SLC31A2, SLC36A4, SLC37A2, SLC41A2, SLC43A2, SLC7A1, SLC7A4, SLC7A7, SLC8A1, SLC9B2, SLCO2B1, SNCAIP, SNX10, SPA17, SPATA18, SPI1, SPOCD1, SPP1, SPTA1, SQLE, SRPX2, SRXN1, ST14, STAB1, STAC3, STARD4, STK17A, STK17B, STK32B, STX3, STXBP2, SUSD2, SYK, SYNC, SYNPO, SYNPO2, SYTL2, TACR1, TAGLN2, TANC1, TBC1D30, TBXAS1, TES, TET3, TFEC, TFPI, TGFB1, TGFBI, THEMIS2, TIAM1, TIGAR, TIMP1, TLE4, TLL1, TLR1, TLR6, TLR7, TLR8, TM6SF1, TMEM119, TMEM123, TMEM51, TMTC2, TNC, TNFRSF10A, TNFRSF11A, TNFRSF11B, TNFRSF1B, TNFSF14, TNFSF8, TNMD, TOP2A, TPK1, TPM3, TPM4, TPX2, TRIM14, TRIM16, TRPM3, TRPM6, TTYH3, TUBA1A, TUBA1B, TUBA1C, TUBB2A, TUBB2B, TXLNB, TXNRD1, TYROBP, UCK2, UGGT1, UHMK1, UNC13C, UXS1, VAMP8, VAV1, VENTX, VGLL3, VNN1, VOPP1, VSIG4, WIPF1, WIPF3, WNT2B, WWC1, YWHAH, ZC3H12D, ZDHHC20, ZMYND15, ZNF267, ZNF883

Column: mmc1.xlsx-supp_table_6-Unnamed_1
Caption: Supplementary table 1-8
Genes (300): AASS, ABCC9, ABHD5, ACACB, ACP6, ACSM5, ACSS3, ACVR1, ACVR1C, ADGRB3, ADH1B, ADHFE1, ADIPOQ, ADRB3, ADSS1, AKAP1, AKAP11, ALDH6A1, ALPK3, ANG, ANKRD53, ANO6, ANTXR2, APOB, ARHGEF26, ASCL1, ATF7, ATOSA, ATP8B4, AZGP1, BCHE, BCL2, BKGD, BMAL2, BNIP3L, BTBD8, C14orf39, C5, C6, C6orf58, CABP1, CADM1, CALCRL, CAT, CCDC158, CCNF, CCNG2, CD302, CEP43, CERS6, CIDEA, CISH, CNNM3, CNTFR, COL28A1, COL6A6, COPS2, COQ8A, CPM, CPNE4, CRB1, CRYBG3, CTF1, CTH, CTTNBP2, CYP3A43, DAPK2, DBP, DCT, DMRTA1, DNASE1, DSG2, DYNC2H1, ECHDC2, EFCAB6, EIF4B, EIF4EBP1, EIF4EBP2, ENOX1, ENTPD3, EPB41L4B, ESR1, ESR2, EYA1, EYS, EZH1, FAHD2B, FAM13A, FAM161A, FAM184A, FAM47E, FAM47E-STBD1, FGF10, FGF2, FGFRL1, FKBP5, FMO2, FOXP2, FRMD1, GABRE, GAS2, GHR, GINS3, GKAP1, GLIS1, GLRB, GLUL, GMCL1, GNG7, GOLGA8H, GPD1L, GPM6B, GPRASP1, GPRASP2, GREB1L, GSDMB, GTF2IRD2B, GTF3C3, HACD1, HADH, HLF, HMGXB4, HOMEZ, HOXA3, HOXA6, HROB, HYCC2, IGDCC4, IGF1, INSR, INTU, IQSEC3, IRS1, KCNJ8, KIZ, KLF15, KLHDC1, KLHL33, KLHL8, KLLN, KMT2A, KPNA5, L2HGDH, LEFTY2, LETMD1, LGR4, LIN7A, LRIG1, LRP1B, MAB21L1, MACROD2, MAOA, MAOB, MAP3K5, MCEE, MCOLN3, MDFI, MET, MINDY1, MKNK2, MKX, MOCS1, MSTN, MXI1, MYEF2, MYH10, NAALAD2, NCAM2, NEDD4L, NIPSNAP3B, NMNAT2, NPC1L1, NPHP3, NPR1, NR3C1, NRIP1, NTRK3, NWD2, ORMDL3, OSBPL6, PABPC5, PAIP2B, PARP16, PCCA, PCDH18, PCDHGB4, PDE3A, PDE3B, PDK2, PER3, PFKFB3, PHF3, PHLPP1, PJVK, PKD1L2, PKDREJ, PKP2, PLAGL1, PLD1, PLPP3, PLSCR4, PLXNB3, PM20D2, PMM1, PPARA, PPP3R1, PRDX6, PRIMA1, PRKAR2B, PRMT7, PROKR1, PRSS12, PTEN, PTP4A1, PTPN13, PTPN3, PTPN4, PYGO1, RABL2A, RAD21, RAI2, RASL10B, RCL1, RGMB, RGS17, RGS22, RGS3, RHOT1, RMND5A, RNASE4, RNF144A, RNF217, RNPC3, RTTN, S100A1, SATB1, SC5D, SCAI, SDK1, SIK2, SIRT1, SIX4, SLC16A7, SLC19A3, SLC25A27, SLC25A42, SMIM17, SMOC1, SOX5, SPATA31F3, SPEF2, SPTB, SRCIN1, SSTR2, STK24, STOX1, SVIL, SWT1, SYT17, TARS3, TBX4, TEAD1, TM7SF2, TMCO6, TMEM100, TMEM131L, TMEM132C, TMEM25, TRABD2A, TRIM61, TSC22D3, TTLL7, TUBAL3, TWIST1, TYMS, USP51, UTS2B, VXN, WDR93, ZC3H14, ZC3H6, ZDBF2, ZFAND1, ZFAND5, ZKSCAN3, ZMAT1, ZNF14, ZNF214, ZNF280D, ZNF334, ZNF491, ZNF510, ZNF519, ZNF540, ZNF546, ZNF555, ZNF594, ZNF595, ZNF737, ZYG11A

Column: mmc1.xlsx-supp_table_7-Unnamed_6
Caption: Supplementary table 1-8
Genes (362): ABCA8, ABCA9, ACAA1, ACAD10, ACADM, ACADS, ACADVL, ACKR4, ACO2, ACOX1, ACSF2, ADAM10, ADAMTS5, AGTR2, AHR, AKAP1, AKAP12, ALAS1, ALDH1B1, ALDH1L2, ANGPTL1, ANGPTL8, ANKDD1B, ANKRD28, ANPEP, ANXA4, AOC2, AP1B1, ARID4A, ARRB1, ASAH1, ASNS, ASPM, ASPN, ASS1, ATL2, ATP5F1B, ATP5MJ, ATP5PB, ATP8B1, B3GALNT2, BDH2, BEND6, BMP6, C12orf75, CABLES1, CALCOCO1, CALHM2, CAPZB, CAT, CATSPER2, CCBE1, CCN1, CD34, CDC20B, CDC37L1, CDON, CEBPA, CEBPB, CENATAC, CEP95, CHD4, CHST8, CHURC1, CILP, CITED1, CLDN11, CLPTM1, CLUH, CMYA5, CNST, CNTF, COL14A1, COL1A1, COL1A2, COL3A1, CORO1C, COX10, COX6A1, CPEB2, CPT2, CS, CSGALNACT2, CTHRC1, CYP4F22, DCN, DEFA3, DEPTOR, DERL1, DGAT2, DHCR24, DMKN, DNAJC10, DNAJC30, DOP1B, DSEL, DTX4, ECH1, ECHS1, ECM2, EFEMP1, EGR1, EI24, EIF4EBP2, ELOA, ELP5, EMP1, EPB41, ETFDH, F2R, F2RL2, FABP7, FAR2, FBN1, FBN2, FCRLA, FGL2, FLNA, FPGS, FRMD6, FRMD8, FRZB, G6PD, GAB1, GADD45A, GARRE1, GAS2L2, GASK1B, GDF11, GDF15, GEM, GLDN, GLT8D1, GLT8D2, GNB4, GPC4, GPR135, GPT2, GPX8, GULP1, H3C6, HACD4, HMGCL, HNRNPU, HRH2, HROB, HS3ST3A1, HSPB6, HSPB8, ID3, IFIT5, IFNE, IGF1R, IGFBPL1, IL20RB, IL33, IRAK3, ITGA11, ITGBL1, ITIH1, JADE2, JAM3, KANK1, KDELR3, KITLG, KLC1, KRT79, KRTAP12-3, KRTAP16-1, LAIR2, LARP4, LDB2, LPAR1, LPCAT2, LRBA, LRCH2, LUM, MADD, MAPK10, MBOAT4, MEGF9, MESP1, MFAP5, MFN2, MGARP, MGLL, MGP, MOCS1, MPP1, MROH7, MRPS11, MRPS7, MSRB3, MT1E, MT1G, MT1H, MT2A, MTHFD2, MYO9A, NDNF, NDUFS5, NDUFV1, NEDD1, NFS1, NKAPL, NOP10, NPC1, NPC2, NPR3, NTN4, OAS1, OASL, OGG1, OGN, OLFML2B, OMD, OR11A1, ORC2, PARP3, PC, PCBD1, PDE1A, PDE1B, PDE7B, PDGFD, PDGFRL, PDK4, PEAK1, PGM1, PHF14, PHYH, PIBF1, PLA2G2A, PLA2R1, PLCD4, PLCH1, PLIN1, PLIN2, PLPP3, PLVAP, PPP2R5E, PRDX2, PRDX5, PRKACA, PRKCD, PRKD1, PROCR, PROKR2, PRTFDC1, PSAP, PSIP1, PTGIS, PURA, RAB23, RAB34, RASSF2, RBM43, REEP6, RETREG3, RTL9, RTN3, RXRG, SAMHD1, SAT1, SCAMP5, SEMA3A, SEMA3D, SFRP2, SGK2, SIRT2, SLC19A1, SLC19A2, SLC22A3, SLC22A5, SLC25A20, SLC25A35, SLC27A1, SLC27A3, SLC34A3, SLC38A1, SLC44A1, SLC4A4, SLC5A6, SLC7A11, SLC7A5, SLC7A6, SLC9A7, SLFN12, SLIT2, SMURF2, SNAI2, SNX7, SOX4, SPOCK1, SPPL2A, SPRED2, SSR4, STX2, SUOX, SURF4, TACC1, TBC1D4, TCEA2, TCF4, TECR, TF, TFPI, TFRC, TGFBI, TGM2, THY1, TJP2, TM4SF1, TMED5, TMEM106A, TMEM121B, TMEM140, TMEM164, TMEM45A, TMEM87B, TMF1, TMOD2, TMT1A, TOB1, TPM2, TRAF3IP2, TRERF1, TRIML2, TST, TTC7B, TTLL7, TUFM, TXNIP, UACA, UCP2, UGDH, UGGT2, UHMK1, UIMC1, UQCC3, UQCRC1, UQCRC2, UQCRFS1, UQCRH, VCP, VDAC2, VEGFC, VEGFD, VWA8, WARS1, WBP2, WDR75, WEE1, XPNPEP1, ZEB1, ZNF165, ZNF22, ZNF451, ZNF460, ZNF524, ZNHIT6, ZYG11B

Column: mmc1.xlsx-supp_table_8-Unnamed_6
Caption: Supplementary table 1-8
Genes (387): AADAC, ABCC9, ABCD2, ABHD15, ACACA, ACAD8, ACLY, ACOT2, ACSF2, ACSS2, ACY1, ADAMTS18, ADGRL4, ADH1A, ADH1B, ADH1C, AGTR1, AHR, ALDH1L1, AMD1, ANKDD1B, ANO3, ANPEP, AP1G1, ARHGAP21, ARHGAP29, ARID5B, ARSJ, ATP11C, ATP1A1, ATP8B2, AZGP1, B3GALT6, BACE1, BCKDHB, BCL10, BCL2, BEST1, C14orf132, C16orf46, C1GALT1, C1R, C1S, C3orf70, CALHM2, CALHM5, CALU, CASQ2, CBFB, CBLB, CC2D2A, CCDC102B, CCDC88C, CCDC92, CCNB1IP1, CD34, CD44, CD47, CD59, CDH2, CDK13, CEP126, CEP295, CETN3, CHD1, CHD9, CHN1, CIT, CKMT2, CLIC2, CLU, COA1, COL14A1, COL4A2, COQ2, CPM, CPT2, CREB5, CSF2RA, CUX1, CYRIA, DAB2, DCN, DCXR, DDI2, DMXL1, DNAJC10, DOCK6, DOP1B, DPY19L3, DTWD2, DUSP4, EBF2, ECHDC1, ECM1, EDA2R, EHD3, EHHADH, EID3, EIF2AK3, EIF4A1, ELOVL6, EMCN, EMP1, EMP3, ENOSF1, ENPP2, EPHB2, ERLEC1, ERRFI1, FABP7, FAIM2, FAM171B, FAM89A, FAP, FASN, FDPS, FILIP1L, FKBP10, FKBP14, FKBP7, FLVCR1, FMOD, FRMD6, FST, FXYD5, FZD7, GBP3, GCC2, GCH1, GJA8, GLDN, GLG1, GLIPR1, GLT8D2, GLUL, GNG11, GOLIM4, GPAM, GPC6, GPHRA, GPX8, GRK3, HACD4, HDAC2, HEPACAM, HFE, HLA-DPA1, HMGCR, HMGCS1, HMGXB4, HOMEZ, HP, HPR, HSD17B12, IDI1, IFI16, IFITM1, IFITM2, IFITM3, IFT46, IFT80, IGF1, IL13RA2, IL1B, IL1R1, ITGBL1, ITIH1, ITIH5, ITPR2, JMJD1C, KCNAB1, KCNB1, KCNE2, KCNIP2, KCTD12, KDELR3, KIF26B, KLHL31, KRT79, KTN1, LAIR1, LARP6, LAYN, LDB2, LDHD, LETM1, LRRC17, LTF, LUM, MADD, MANBA, MAP1B, MAP3K1, MAPT, MARCKS, MARCO, MASP1, MECR, MEDAG, MFAP4, MGLL, MGP, MID1IP1, MIPEP, MLYCD, MME, MOGAT1, MSANTD4, MTHFD2, MVD, MYO1D, NANOS1, NAP1L1, NEGR1, NIBAN1, NOTO, NOVA1, NPR1, NR1H3, NSDHL, NT5C3A, NTNG1, NTRK3, OGG1, OGN, OLFM2, OLFML1, OPA1, OR2L13, P2RY12, PAMR1, PAPPA, PAPSS2, PARD3B, PARP16, PAXBP1, PCBD1, PCDHGA10, PCGF2, PDCD1LG2, PDE1A, PDE1B, PDGFRA, PDK1, PDZD2, PECR, PEG10, PHF14, PHLDA1, PIBF1, PITPNC1, PLA2G2A, PLAGL1, PLK2, PLP2, PLPP3, PLPP5, PLXNA4, PNPLA3, PNRC1, PNRC2, POLK, POPDC1, PPA1, PRELP, PRG4, PRRX1, PRTFDC1, PRUNE2, PSAT1, PSPC1, PTK2B, PUM2, PYGB, RAB31, RAB34, RASA2, RASSF2, RCN2, RECQL, RFTN2, RGL1, RGS4, RIOK1, RNF145, RNF24, RPL17, RTN4RL1, RWDD2A, RXRG, S1PR3, SAMD9L, SAP30, SCARA3, SDAD1, SDC4, SEC24D, SELPLG, SENP1, SERPINB6, SERPING1, SERPINI1, SGCE, SGTB, SHOC2, SLC12A2, SLC25A20, SLC25A30, SLC25A35, SLC2A3, SLC2A4, SLC38A1, SLC38A2, SLC43A3, SLC44A1, SLC4A4, SLC5A6, SLC6A15, SLC6A9, SLFN11, SNX7, SORBS1, SOX4, SPON1, SPRY3, SSBP2, STC1, STK17A, STMN1, SV2A, SYT11, TAP2, TBC1D16, TCF4, TCP11L2, TES, TEX38, TF, TFPI, TFRC, TGFB1I1, THBS2, THY1, TIMP1, TIMP3, TKT, TLN2, TM7SF2, TMEM37, TMEM97, TMF1, TNFAIP6, TNS3, TPBG, TPM4, TRAM2, TRIM22, TRIM25, TSHR, TST, TULP3, TUSC3, TXNDC16, TXNDC5, TXNIP, UBE2L6, UCP1, ULK2, UQCC3, USP51, VCAN, VIT, WARS1, WASHC3, WDR75, WWOX, XAF1, XG, YAE1, ZBTB38, ZNF117, ZNF226, ZNF391, ZNF521, ZNF589, ZNF697
